Paper: PMC5084355
Gene lists read by software from the paper's tables and supplementary files (Rummagene). Names were converted to human gene symbols, whatever the organism studied; row order is not kept.

Column: 12864_2016_3188_MOESM5_ESM.txt--G
Genes (74): CECR2, SLC9A2, SLCO4C1, WNK2, EFNB2, CLSTN2, LYNX1, MACO1, DNAJC7, DLG3, HOXA10, FOXC1, ADHFE1, ADGRA3, DBNL, TGM3, GFRA1, TRIM2, RFX3, MARCHF6, ZBTB21, ALDH1L1, SOX9, SOWAHB, EIF4E3, TCF12, ABI2, TDRD5, KCNK6, ACVR2B, STS, ATP6V0A4, CASP9, S1PR3, EGR2, CDH2, SURF2, CTPS2, PAGR1, TMPRSS11E, SLC7A2, IL34, FABP5, GPSM2, SNRPD3, RORC, ABCA3, KRT79, MLX, GATA6, FGD4, L3MBTL4, ATP13A4, PHC3, TTLL7, SCN8A, DDAH1, GGH, JADE1, ACACB, TLE1, PLEKHH1, TRHDE, CYP27A1, HOXA9, CNTFR, EHBP1, EDA, AKAP1, AVEN, SLC26A2, CD200, ADGRL3, TBC1D24

Column: 12864_2016_3188_MOESM1_ESM.xls-PPvPT-PP_vs_PT_coding_DE_genes_only
Genes (2410): NOLC1, LRIT2, ENTR1, PRKAR2B, ARHGAP26, MPZL2, BLZF1, TRPV3, GAS1, ABCC1, DCTPP1, DENR, SNRPD1, BCAS1, TRDN, GFUS, CDSN, ZNF426, PTTG1, PPP1R1A, PLIN1, CAPN1, ZNF225, C12orf75, RAP1GAP, LIFR, EIF2S2, PSMG1, TSLIG3A, VIT, WDR1, EXT1, PRRG4, MAML2, GABARAPL1, GAL, AVEN, MREG, DNASE1L3, CSTA, PHLDA2, DNAJB2, ZNF284, CCT7, AGFG2, FCER1A, SPRR3, N4BP2L1, MRPL46, MAMDC2, CHD6, PDLIM4, SLC1A6, ZNF501, PTX3, STX11, GLDC, ATP5MC1, FRAS1, IL37, BLM, WDR53, CHI3L2, HSD17B11, MACO1, PEX11A, CDCA2, TK2, VBP1, MED8, FAM13A, CEMIP, ECI2, ALYREF, ENAH, SH2D4A, SLC9A2, CD34, COA7, TOMM6, HOMER1, KRT83, ZNF585B, EFHC2, SEH1L, CFL1, ARHGEF6, LAX1, IL1A, ZNF709, IFI27, S100B, ZFP36, SNRPN, LRFN5, IDH3A, EIF4E2, TIAM1, HM13, UGDH, NIBAN2, ABCF1, VAV3, ANXA1, GADD45GIP1, GLUL, LYN, POLR1B, SGMS2, H1-3, PRNP, IL4R, MYBL2, ZNF251, PGK1, HLA-DRB1, LCA5, ASPNAT, ST14, YKT6, HSP90AA1, IFRD2, BBS2, SNRPG, TMEM116, CNEP1R1, DNAJC7, DLG2, LRRC8C, GRIA4, CAT, ZNF160, COL24A1, USP2, ADAMTS4, COL6A1, ATP1A2, PRR9, CSTB, CD83, PBK, NUCLEOLIN, PTPRE, RHPN2, NPM1, LAP3, SFPQ, HNRNPL, MMP1, SLC16A9, SUCO, GLCCI1, SLC23A2, ACSF2, APOD, GIMAP8, HDAC1, POLR2H, PM20D1, ELOC, HS6ST1, EPGN, BTN3A1, KRT75, ADH1B, ESRP2, RIPK4, OCA2, LDB1, RRP12, HIGD1A, H1-1, SHOC1, CDC45, CLCA2, NFKB1, TXNDC5, TALDO1, CYP27C1, PDE3B, COL5A1, NARS1, TIMM50, NLRP2, NOP58, CD274, ISLR, ZFPM2, TNNT3, TGFB3, PRKAA2, MAPK10, GAB2, TJP1, VRK1, NCAPH, MYCT1, ACP7, JCHAIN, XK, NFKBIA, SLC25A28, MCM6, CRAT, JUP, ZNF593, ADGRA2, DLGAP5, PFN1, EIF4E, NFIX, PDGFC, ACOT2, CMAS, CAPZA1, PITX1, FERMT1, CENPE, AFF3, TMPRSS11E, CITED2, DNER, MCMBP, WDR4, CNDP2, HSP90AB1, OXSR1, PCOLCE, EBF3, CNFN, EIF4A3, DGAT2L6, TRIM16, PTP4A1, G0S2, UBXN8, COBL, CNKSR3, PFDN6, CNNM4, RERG, XPC, KRT19, ARNT, MYOM3, CYP1A1, PDIA4, FSIP2, RBM19, PSME2, GJA3, UTP6, DUS1L, TIMM13, JUNB, CSRNP3, C2CD2, CDC25B, ZNF514, GHR, NETO2, RANBP3L, GPR15LG, INHBB, IFNGR1, ZDHHC13, SPRR1A, ARL5B, F3, MEX3B, PLRG1, XPO6, CCNF, MRPL3, ZNF25, TP53INP1, CXCL8, LOX, SLC7A1, AADACL3, ORMDL3, DEFB103B, PDZD2, CLGN, IDI1, OSBPL1A, ARHGAP40, ALOX15, HDAC5, C1QBP, CPXM1, NLRX1, DDX10, CASP7, PSMB1, GALNT15, PKHD1L1, HEPHL1, ALDH1L1, WDHD1, CDKN1A, H3C11, KLF15, HNRNPC, UBE2N, EHD4, CLDN8, RASSF6, DUSP5, AMMECR1, ZNF454, ZSCAN18, MELK, FGD5, TMEM132C, GBA1, SELE, EFHD2, FDFT1, GRB14, TSPAN8, HLA-DMB, LYPD1, CRACR2B, BYSL, FMOD, IL36G, TMEM54, MUC1, ZNF165, APEH, HSPA4, CBX7, TCERG1, H2AC11, S100A12, SH3GL3, TUBA1C, ANAPC7, GBP3, UST, RANBP1, ZNF486, ZNF33A, KCNK5, EXO1, CDK1, SFXN3, RELL1, ZBTB16, URB2, MYOM2, TXN, PLBD1, AQP7, MPHOSPH6, KPRP, TDO2, BTBD16, CTSL, AQP5, ARHGEF40, EIF5, PIGW, PLEKHA2, PTPRS, H2AZ1, SLC25A5, EIF2B2, KIAA1549, SLPI, CCL27, AURKA, LETM1, MUC7, SRSF7, PPARGC1B, NDUFA9, ELOVL1, ELAPOR2, ASAH1, MXRA7, GIPC1, LRRC1, ZNF615, DHRS7, TIMM10, CCL14, FKBPL, PNMA8B, GALE, ELOVL4, ME1, C2orf72, S100A14, TBC1D16, TK1, HBB, SEC61A1, NTRK2, SFT2D2, VDAC1, NUAK1, PCDH9, NDUFB3, FABP7, SPOCK1, JCAD, PUM3, NAA20, SPRR1B, SFXN4, TSFM, TXNL1, SOX6, SLC28A3, CYYR1, RNF223, HMGCR, ELAPOR1, PRMT1, H3C7, PODN, JADE2, MAP3K9, ABCB5, RRM2, DKK4, METAP2, LEP, FADS3, PDK4, ATP2A3, CNGA1, RRS1, ATL1, NUS1, CALR, MRPS17, MIMS1, NLRP1, NR3C2, SEC14L6, PGM2, MX1, PRRC2C, SLC26A4, HMGCS1, PSMB5, SDCBP2, TOP2A, SLC25A29, MKI67, GPATCH4, SOAT1, OLR1, OAS2, SPATA7, TFDP2, DNAJB6, CDON, ANAPC1, FABP5, SBSN, CFAP45, HYAL4, MICU1, AADAC, UTP11, EHF, PIF1, SUB1, EBF1, DNAJB4, CTSG, PTGS2, CDK14, HLF, NAPRT, KIF4A, TENT5B, TGM3, NOL6, PSME3, TTL, ZNF318, ZNF844, TTC9, TTC27, GOT2, EIF5AL1, SRSF3, AK7, RAD51AP1, GOT1, PRSS22, TLL1, GPI, SHB, FOXA1, HIC1, PAPLN, PMM2, FASTKD2, DDX52, TMPRSS11F, RPL26L1, PLAUR, NOSTRIN, SSBP1, PGM5, ANXA9, GALNT17, TLE5, MCUB, GPAM, UTP15, TMEM208, MMP7, MMP11, IFI16, AMD1, SACK1A, NOS2, INPPL1, SHC1, UAP1, FGD4, TMEM79, MXRA8, MFAP4, GLT1D1, ZNF273, UCHL3, ELF3, MXD1, LYPD3, ORC6, SNTA1, LHFPL6, SLC46A2, AFG2B, SIM1, TNNT2, SNRPF, ZNF395, KIF20B, PARPBP, SLC7A5, PIEZO2, KLK1, NRIP1, BIRC5, PREP, GINS4, LIG4, H2BC14, GCH1, SHOX2, KCNB1, NRXN1, GLT8D2, CCNA2, CALM1, CENPF, GDA, CDH19, GLRB, UCHL1, CILP, NDC80, POLE3, PDCD6, HERC6, ARHGEF25, CCL18, RNASE7, RORB, KPNB1, FANCD2, HMGB3, MAPT, BTN3A3, BMF, COL11A1, BEX5, H2AJ, SAMD9, NCALD, ODC1, GABRP, BAZ1A, NUF2, XYLT2, CYP2J2, F2R, DNMT1, SPIN4, FAAH2, GBP1, LSG1, NUP93, ECT2, ACOT7, PSMA4, BCL6B, RFTN2, UTP4, CCN5, IHO1, UCK2, TBC1D24, TPD52L2, MYC, IMP3, BDH1, H4C6, KCNK1, PDZRN4, AKR1B10, WDR72, RND1, HBA2, SLC25A15, ARHGAP11A, ZNF449, SQOR, ERRFI1, DNAH1, TTBK2, HSPB7, POMP, SGK2, AR, SELENBP1, ADAM33, GINS1, SLC35E1, PSMD14, FLVCR2, PRSS27, PTPN21, RCC2, SAMD4A, HAO2, C5orf46, RACGAP1, ZNF875, SFT2D1, PLK2, DENND2C, PPP1R9A, NAE1, CYP24A1, AP1S3, TMT1A, GTPBP1, F10, MRPL52, WDR3, MYH14, P4HA2, ATP6V0A4, KIF15, PNP, TRAK2, ALDH1A3, CYC1, PRR15L, SLCO4C1, KCNJ15, COX8A, BMS1, S100A7A, SERPINB2, SBNO2, CRABP2, ABHD17C, KDM1B, PPP4R1, ITGA11, IRAK2, KRT6C, LRP1B, ZBTB4, CAVIN2, SEC24C, ZNF559, TNC, ACER3, SLC6A14, DUOX1, EGFL6, AGTR1, SESN1, CRISP3, SFRP1, CYP2C18, FOXE1, OSMR, H2BC18, MBTD1, HBEGF, CENPN, FFAR2, LMOD1, KCTD1, MRPL20, ZNF521, NUP188, ZNF704, GPX4, PSG4, PGLYRP3, ROPN1B, ORC1, MMP12, PRKN, FRZB, CTPS1, GPR68, ATP1B3, SPAG5, CA6, TAGLN2, FSCN1, DNTTIP2, SRPRB, SGCZ, CREBL2, SPRR2D, H3C1, KRT80, WASL, ADAM22, PCNA, FASTKD4, SLC5A1, CAP1, INSYN1, GINS3, HSPA14, ABHD6, AFF2, CCDC141, FZD4, CCNE1, PPP4R4, ANKRD18A, MR1, COL16A1, GRPEL1, TAF13, GPD1L, ANKRD33B, RBM47, SGO1, FPR2, NAV3, CYP4F12, EGLN3, ABCF2, POP1, NCLN, PDE5A, EMCN, GPIHBP1, RRAGD, CKAP4, KLK13, GEM, RAP2B, TWF1, PLIN4, AIM2, FAM110C, HPSE2, IL1RN, BCL2, ZNF420, SFN, G3BP1, CTSF, AFAP1L2, LCE3C, CRYAB, EHD1, SOST, MYCBPAP, FAM111B, H3C10, CAB39L, PRELID1, SLC6A15, ANLN, CHEK1, OVOL1, C7, TSHZ2, PSMA2, PLIN5, AMPH, XAF1, WDR12, ZNF562, HNRNPH3, ATP6V1D, ACADSB, HMMR, ATP5MC3, NPY5R, MAP3K5, BMP2, DNAJC11, TRPM6, VSNL1, NDC1, YWHAQ, FABP4, ZDHHC2, STAT1, ABCA12, ZNF546, NPY1R, LVRN, TSPAN17, DEPDC1B, TMED5, AZGP1, FGFBP2, CNTN3, SNRPD3, CSNK1A1, SMC4, AGBL3, NT5C2, UTP14A, WNT4, CEBPB, GRIN2A, AKR1C3, RIOK1, PARVA, BTC, CCDC85C, JPT1, PLK1, ABCA9, EXOSC4, AASS, GTPBP4, RTL10, SOX8, GYS1, CFB, CATSPERB, AUNIP, FBLN1, CGAS, LAD1, TNS1, CDC25A, KIT, TMEM52, SLC26A7, RAB3B, C5AR1, TSR1, PLAAT3, ZNF555, PI16, PLGRKT, SLC26A9, ETF1, CMYA5, TMEM171, ASPM, ADCY2, HINT1, MMP2, EPHA2, EIF2S1, LDLR, SMC2, CRCT1, P2RY1, PPP2CA, PTAFR, THBD, KCNJ1, ELN, SRGAP1, OSR1, STAC, NEGR1, PRKAR2A, SCARA5, H3C3, CCT8, UBE2C, KCNJ8, CCNB2, MGAT3, PRMT5, PDGFD, ZDHHC21, TMEM40, CHPT1, NR4A3, LRATD1, OLA1, ERG28, MTURN, GAN, NCOA7, U2AF1, MAK16, MAST4, SLC2A9, GPR37, DOK6, GADD45B, AP1B1, HYOU1, NAMPT, TMEM126A, EPOP, TRIAP1, SDR9C7, DHCR7, SHROOM2, PIM1, HMGB2, PLA2R1, CLSPN, HS3ST1, PRDM1, DMGDH, ZNF606, STARD13, ITIH5, NOP14, CYCS, CYBRD1, SERPINB7, SERPINF1, GALNT1, GGTA1, KRT7, PLA2G4B, MYBPC1, PSMC4, KLB, PRSS3, ILF2, FEN1, ZNF525, RPN2, NLN, MEIS1, S100A11, CD82, IL12B, HCCS, SNCAIP, SLC35E4, PAIP2B, ACACB, ZEB1, FAM43A, RAD51, ADSS1, PGBD5, DNAJB11, ELMOD1, CCL3, DLC1, SULF2, TJP2, DHX33, THRA, NOL10, PRKAB2, DKC1, CCSAP, NUP62CL, NUPR1, TREX2, DIXDC1, CD1A, KIAA1549L, HK2, WSCD1, NDUFS6, ZNF880, C14orf180, RHOU, KRT15, ZXDA, NEDD4, SSC5D, TMEM139, FGFRL1, ZNF490, ARMH4, PCDH20, SGO2, SLC16A6, DPP6, MCM10, ATP1B1, PON2, FABP9, STK32A, LRP8, TIMCC, MAP4K4, A2ML1, CKS2, UBE2F, DHRS1, BHLHE40, TMEM117, ETV1, CD1C, LSAMP, PKD1L2, SDHAF4, SH3BGRL2, PGAM1, CDH3, HTR7, SORL1, HSPBP1, TIMM17A, STUM, MRPS35, SCGB2A1, PPARA, CALML3, DZIP1L, PNPT1, DAAM2, LSM7, SLC25A4, DHRS3, BUB1, CASP14, CDO1, XDH, SERPINA3, PKP3, CXCL2, DYNAP, PSMA5, EEF2K, EZH2, HSPD1, LRRN1, CDKN2C, RHOG, PDE8A, DYNLRB1, ATP11B, MORF4L2, MLPH, ADCY8, FAM171B, SPNS2, SYNE1, PTGS1, SRP54, PLCB4, IL7R, GSTA3, TCN1, PSMB3, CHST2, CNTNAP3B, NUP210, PI15, KIF18A, SIX1, TRARG1, EN1, PLEKHH2, GNA15, PABPC1, EEF1A2, ADGRF1, LTB4R, RIGI, TXNDC17, POLR3B, SGCE, FOSL1, MYO5B, GLRX3, TUBB2A, LRRC59, TENM2, FOXO4, LTV1, SLC41A1, SCN7A, AGPAT5, C9orf152, NTM, SEC61G, DTNA, PPP1R1B, SOX10, TMEM132B, AMPD3, DDO, REPS2, STXBP6, HPGD, NUP155, YTHDF2, PGPEP1, BRD3, CPB1, NCCRP1, LPL, H2BC17, WDR83OS, IL19, CRISPLD1, IARS1, TGFBI, RRP9, LYPD6B, DNAJC9, CEP112, ATP6V0C, GADD45A, ULBP2, SPRR2A, AMY2B, HPSE, MSMB, EIF3B, KPNA2, GINS2, EBNA1BP2, MANF, NDUFAF2, PTPRM, ASF1B, MAP2K3, OLFML2A, COQ8A, AWAT2, FASTKD1, HOXB3, HS3ST3A1, SLC2A13, SERPINA12, ZNF598, SLC60A1, H4C5, CAPN2, AKR1C1, MLANA, ARFGEF3, ZNF250, CPQ, NECAB1, B3GNT5, ZNF677, NSUN2, ZNF750, CORO2A, DDB2, OLFML2B, ZNF610, KCTD5, ENO1, EZH1, TREM1, SYT17, H2AC13, SPCS3, TMEM45B, MYO1E, MICALL1, HOOK1, AAMDC, GUF1, PRKDC, TNNC1, MAGED2, TRA2B, RNF222, SGCG, NOP2, PBXIP1, ZKSCAN3, ALDH1A1, SLC6A4, ZNF737, ZFP14, RRAGC, CITED4, MT2A, NFATC4, SH2D3A, EPDR1, TNFRSF19, SERTAD1, S100P, FAXDC2, JADE1, MALT1, TPI1, HSPA4L, RAB5A, LRIG3, ADAMTSL3, MT1M, CASK, POLI, RBBP6, KRT9, IGFBP5, MTCH2, CBX2, ARPC5L, PA2G4, CDHR1, PAWR, NOCT, DUSP7, NSDHL, LONRF3, POLR1C, HNRNPM, ZNF608, DEFB4B, HIF1A, RHCG, DDR2, TNIP1, OIP5, MPZL3, GNL2, APLF, ACADL, ABLIM3, DNAJC5, GPT, H2BC21, KIAA0408, ACKR3, TPPP3, FHL1, GPR12, AK5, A4GALT, PSMB6, CDH26, RAB38, YARS1, DDX60L, HSP90B1, C1orf115, MDFI, IFI6, VPS37B, PAK1IP1, FBXO9, LRRC55, KBTBD8, DUOXA1, OLFML1, NAA50, ERVMER34-1, RSAD2, JAZF1, DENND2A, SLITRK6, FREM2, TC2N, TRHDE, RAI14, UBA6, SEMA3G, PAEP, VGLL3, PLA2G4D, MRAS, DUSP6, ISG15, GSTM3, ZNF594, WNT5A, CDS2, GLYAT, BEND3, IL36A, KIF11, AP3D1, ZNF185, PGAM5, CDKN1B, SULT2B1, PTGES3, FGF1, EGFL7, LDHA, CCDC8, VIPR1, PAICS, TGFBR3, MYO1B, ADAMTS10, CAV1, ZNF112, SAMD8, VMP1, OLFM1, GTF3C6, SYDE2, YWHAG, ADIPOQ, H1-5, TUBB3, PRELP, ZNF217, PDGFRB, FST, PPP2R2C, AHCY, HAS2, CNTNAP3, DISP1, IFIT1, ALAD, VCP, PSMB2, APOE, CHCHD2, IL13RA1, CCL2, GLTP, TRAPPC3, LRRC8B, THBS1, FGFBP1, PLA2G4E, ABCA6, MMP14, RBM28, HSPA5, CAMK2N1, CD1E, PPIG, SCGB1D2, ATP6V1B2, NRBF2, SLC8A1, LACRT, ELL2, IPO4, OAS1, ZBTB20, SERPINB9, HELZ2, TUBA4A, UQCRFS1, H3C2, APH1B, ANGPT1, LGR6, KIF2C, PPA1, SERPINB8, CKMT1A, KRT18, CDC50B, MGST1, DPAGT1, IWS1, CYP3A4, CHUK, ARHGEF38, DHRS9, HSD17B10, H4C13, SH3BGRL3, GALNT6, CLPX, SAT1, FNDC1, MINK1, EHBP1L1, RANGAP1, RRP1, OSR2, TLE3, NXPH3, CDCA8, CXCR2, RDH12, TIMP2, ATAD3A, THSD7A, ASPG, LYPD2, RAP2A, NAA10, ING4, SACK1D, LIPE, MMADHC, RPS6KA6, ADRA1A, SLC25A39, SEMA7A, PCDH18, ABCC9, ADRB2, FRMD7, DDX21, LAIR2, UPP1, ZBTB41, MERTK, LAMC3, CIDEC, LCN2, PCLAF, PDCD11, DEFB4A, GPC6, POU6F1, CLSTN2, ITPKB, SLC15A1, PPP4C, LMNB2, TIPIN, TBX15, LMO3, TMEM43, TTC39B, ADGRG6, USB1, NNMT, PLEKHB1, UHRF1, KLHL31, HEATR3, HAS3, UBE2G1, AXIN2, CST6, RPP40, ABHD12B, GSDMB, ROBO2, FMO5, SCIN, GSDMC, ZNF224, ACACA, LILRB1, KCNJ2, RAB5IF, IFITM3, GXYLT2, ZFP28, NEU2, ACSM5, ZNF253, MPZ, PSAPL1, TAF1B, STARD4, EDN3, ZNF91, KYNU, PRKCQ, COXFA4L3, HMOX1, IL6, CEBPD, PELI2, DBNL, FH, SRXN1, NKD1, SLC25A13, LILRA5, EFR3B, DENND11, SERPINB1, SLC26A2, CYP2E1, DDX39A, NFIL3, AKIRIN2, AURKB, NIPA2, AKAP19, PLA2G2A, UGCG, SPATA6, MAPK6, MEFV, SERPINA1, GSTO1, RASGRP1, ITPA, PANX1, FMO2, SPRR2B, ADD3, SHCBP1, PLCD1, CENPW, MCOLN3, VRK2, PRODH, NUSAP1, TENM1, H2AC16, QSOX1, CCDC85A, CLDN18, TYR, CYP7B1, CA11, CCT5, ATG2A, NOP56, JAM3, GNG2, GJB6, LRP4, EXPH5, MRC2, AEBP1, ARPC2, NINJ1, IFIH1, GYG2, ZNF836, ARRDC4, PYGL, FBXW11, HDAC2, OASL, SSRP1, EPHX2, RORA, GJB4, AOC3, PRMT3, EFHC1, PHYH, CMTM6, MX2, PKM, AWAT1, H2BC9, PPM1K, P4HB, SEC61B, RRM1, SKA1, RPS29, FAM13C, RUNX1T1, IFI44, CDCA5, LAMP3, TMEM119, NWD2, AGR2, AP2S1, NOL4L, PADI1, EPN3, RNF11, CDCP1, ERO1A, ZMPSTE24, ADAM12, MGP, UQCR10, ANKRD31, AGO4, RGS16, ACE2, FPR1, TFRC, MMRN1, CWH43, CYP39A1, HLA-DRB5, SLC35D4, PECR, SEMA3D, UBD, CD207, MLKL, MCM4, KIF20A, POLQ, GNG11, ADCY6, TRIP13, LAS1L, CYRIB, TMEM47, PTN, TSEN15, ANKRD22, MRPL1, SYNCRIP, EPHB6, TTK, SLIRP, SPON2, CARHSP1, INO80C, ZNF568, FREM1, VEGFA, LRG1, ITSN2, ZBTB3, MCM2, ANO5, NOC4L, ZNF782, PIK3C2G, SCEL, SLC2A4, BACH2, PCMTD1, ALOX12B, POLB, EI24, PHACTR3, H2AC14, CDKN3, CYP4F22, NISCH, H2AX, GCNT4, SNX25, PPRC1, RAB31, FCGBP, ACSBG1, TMPRSS11A, DIAPH3, PLIN3, SLC15A2, SLC25A27, VARS1, DNA2, TIGAR, PPP1R3C, PLSCR1, PTS, RND3, TXNIP, SLC7A11, ZNF652, LBH, TCP1, KLK6, PPIF, H2BC3, ZNF616, TIMP3, TOMM7, DYNLL1, CYP51A1, TTYH1, HS3ST6, NRN1, CTTNBP2, SYK, PALM, OSBPL3, ZNF347, PLAT, PRKCH, ZNF667, MTO1, DCAF13, KLK10, SPDEF, HELLS, LONRF1, ESCO2, IL20RA, MUCL1, XPOT, IL20, SUOX, NDP, UTP3, LCE2B, LRRC17, AKR1B15, TKT, TIMELESS, SPTSSA, CERS3, PLAG1, TMPO, TET1, FUT2, KCNMB4, MAPKAPK3, CASP5, IGF1, PNLIPRP3, LTF, PGLYRP4, GPRC5B, ITM2A, RECK, HLA-DQB2, RBP4, FAM149A, FMNL2, SERPINB13, CHAC1, ELOVL7, HDGF, CYP27B1, GJB2, FANCI, PLAAT5, MTHFD1L, HMOX2, RAB1A, PLLP, MMP9, EIF4A1, KLF8, NAP1L2, SPAG16, BTNL9, SLC39A14, ADAMTS2, PHYHIP, SRGN, ADGRF5, KRT73, TNFAIP2, ANGPTL4, GNPNAT1, FCN1, CLCN3, DIO2, NELL2, EREG, NOP53, GREB1L, IL34, SLC2A3, CCT3, ASAP3, CDC20, CNKSR2, SLC25A25, PCSK9, CMBL, EIF5A, RFX2, PSMD6, CYP2U1, SMOX, CARNMT1, BBS12, CORIN, UGT2A1, SOX5, MEGF6, BMAL2, BNC1, VDAC2, APCDD1, DDX1, RAB7A, AFDN, DKK2, METTL1, PPARGC1A, ESYT3, TLN2, OLFML3, ZNF227, CPNE7, ITPKC, MCF2L, SLC14A1, ZNRD2, ADIRF, ATP12A, ACVR1C, FERRY3, STK17A, CCT2, MBOAT1, USP38, SOSTDC1, CDC42SE1, CSRNP1, VNN1, DDAH2, ADAMDEC1, LMO7, CD47, CCT6A, PDZK1, LMCD1, SLC10A6, SRSF1, GAS6, TRMT6, LMNB1, BMPER, NDEL1, ADAMTS1, KLK9, PLA2G2F, RNF19B, MCM3, PADI2, GM2A, MT1E, BOP1, UBE2T, IRF7, NMNAT3, USP32, BRCA1, SCGB2A2, STAT3, ING2, H3C8, CACNA2D1, TRMT10C, ATP6V0D1, TAFA2, LSP1, CD99L2, CTSC, DCUN1D3, C6, RNF144B, DSG3, ESPN, SNCG, KBTBD7, JAM2, C12orf56, PLD2, MALL, LPCAT1, LTB4R2, ADK, EPCAM, GNL3, CLEC3A, RCC1, LAMB4, NOD2, MYCL, BZW1, GK, TPX2, MSMO1, CBFB, ATG9B, MYH15, ZNF770, ARHGEF26, ADAM10, GYPC, ADHFE1, RHOBTB3, ATP6V1G1, CSNK2A2, CPE, FAM3D, EPRS1, RGN, HCAR2, STC1, AFF1, APBB2, RNASE4, DDIAS, HBA1, RAB10, SPC25, SCNN1D, MFAP3L, FBXO45, ADRA2A, MRPL13, RCAN2, RTCA, HTRA1, GATA3, RAB27A, CYP4V2, STARD9, PSMD2, ZFHX4, MID1IP1, TSC22D3, CD24, H4C8, ENPP5, IL1RAP, COPS5, CHRDL1, MYOC, SPRR2F, CMTR2, PSMA6, LGALSL, GART, PDE9A, IPO11, HRH2, ABCE1, MITF, TGM1, SQLE, TRUB2, PPARG, CASP4, TTC39A, TMC5, REN, YME1L1, ARG1, MRTO4, STIL, DGAT2, LLPH, TRAP1, ATP13A4, USP6NL, FUT3, MAD2L1, SOWAHC, XPO1, NPEPPS, GPD1, MRPL32, TSPAN7, EAF1, BCL2A1, PPIL1, CLEC2A, CYS1, KCNK6, PRR11, IL1B, DIP2C, VEGFB, CLDN17, HNRNPAB, TLCD4, CGNL1, NEK2, FAR2, IL11RA, MEAK7, ACSS3, PNO1, NOC2L, EZR, PHLDB1, CDC6, EIF5B, ELOVL3, ERI1, ETHE1, ALDOC, CYSRT1, NIPAL4, MANSC1, IGIP, HSPA2, FIGNL1, CNTFR, HILPDA, ADGRL2, SERHL2, PLA2G6, MARK3, ARHGAP20, ABTB3, PTPRU, RERE, ST6GALNAC1, SPARCL1, LCE3A, TNIP3, PI3, HCAR3, PDE12, NDNF, EIF4E3, CD300E, FADS1, EGR1, APOL1, C1QTNF7, IPO7, DCT, IGDCC4, IVL, LIPG, ASCC3, DNAAF9, BZW2, NUDT15, THRSP, S100A2, FOLR1, IER2, SEMA3B, SERP1, PPARD, XPO5, CRY2, NFKBIZ, CPED1, SERPING1, AHSA1, NAA15, DNAI4, CTSV, KLK8, PWP1, CHP2, PYROXD2, SLC40A1, PIP, MGST3, KATNAL1, RAET1L, FBXO32, SCAPER, ARHGEF28, CD38, ID4, KIF14, MXRA5, RGS1, CCBE1, HSD11B1, NOP16, DEPDC1, RGS2, RPL22L1, GBP4, CORO2B, STOML2, TRPV6, TMEM154, GCLM, ID1, SELENOP, KRT79, RCOR1, MFN1, CYB5R2, SIPA1L2, ZKSCAN8, TTC28, TRPC1, BCL3, ATP13A3, ABCG4, TPPP, SCYL2, PRSS8, NOP10, SPINK7, TDG, CKAP5, PURA, GRHL1, BHMT2, LRPPRC, IFIT5, H4C4, TMEM86A, KRTDAP, NCAPG, CEP55, SLC19A3, PIK3IP1, SOCS3, PIGA, PTBP3, KCNIP2, ZWINT, ATP8A1, VSIG8, OPHN1, HR, TDP2, TNFRSF21, CRNN, KCTD7, TEF, SPTLC2, LCE3D, GALNT3, CUL1, GFRA1, MIDN, FDPS, SFXN1, MXI1, ZNF260, RGS20, RPS6KA4, KLHL18, HSPA8, IL24, ZPR1, SLC20A1, RABGGTA, SEC23B, HSD3B1, RORC, ALDH3A2, ELMO1, ADAP2, SGPP2, UNC5B, CREBRF, JDP2, NIP7, ANKFN1, ENTPD7, MTHFD2, TTC21B, BRIX1, FLRT3, FRY, PTBP1, AMOT, TIMM23, INMT, ESRRG, TFDP1, PEA15, TOMM40, FKBP4, PYCARD, CHL1, ZFAND5, TGFA, ZWILCH, GDPD3, EPHB2, PTRH2, FCHSD1, FURIN, CCL20, LCE3E, LYPD5, MDK, CRACR2A, TMEM38B, NFATC2, CCNB1, MEOX2, KRT77, CTSH, ANXA3, ZNF662, STIP1, SMPD3, CENPK, ZNF439, H4C2, ZNF528, PLS1, KCNK2, PLK4, CELF2, ENDOU, GPC3, OAS3, RPF2, COX7A2, YWHAZ, LAMB2, BUB1B, LY6D, HMGCS2, TUB, PRUNE2, FUT1, TNFRSF10A, SOD2, FCGRT, ACTR3, TARS1, VSIG10, PSMA7, TRIM25, CLMP, TXNDC9, SACK1H, CXCL1, VTCN1, SGK1, HSPH1, RNASE6, AQP9, RRP15, CTHRC1, ALOXE3, EIF6, IGF2, IGFBP6, SPRR2E, ITGB6, DDIT4L, SF3A3, TMEM33, C14orf132, PSMD12, SLC16A1, ALAS1, ETV4, MELTF, NABP1, HSD17B12, SCNN1G, UBE2J2, IL36RN, SORBS1, RIMS1, RGMB, MEGF9, FOXO1, IL23A, ZNF471, CCT4, GEN1, NES, LGI3, FADS2, SNTB1, BLNK, PDZK1IP1, PPIA, ZNF189, CRTAP, DSC2, NAALADL2, MATN2, FGFR1, KLHL24, S100A16, TMEM165, ACOX2, TPBG, DPT, CMIP, HSD17B13, P2RX7, TOP1, LAMTOR4, PUS7, SRSF9, EIF1, BRCA2, CSE1L, SLCO4A1, PLA2G3, ENKUR, ZNF510, PSMD1, PCK1, GSTP1, SSPN, TMPRSS4, ZNF415, PDZD4, ABCD2, RARRES2, TAX1BP3, HNRNPA2B1, KLHDC1, DENND5B, NT5C3A, HMGA1, SFRP2, HPCAL1, ATP5MK, LYAR, CYTH3, ATP6V1B1, S100A10, FARSB, PDCD4, ZNF629, HSPA12A, RIMS3, SHMT2, IGFL1, STEAP1B, DGCR6, CLMN, EDEM1, BCAR3, TCEA3, OXGR1, ZNF607, CMPK2, DTHD1, AEN, PSMD11, GFOD2, HSPA9, CH25H, FOXN3, SRRT, CCL17, CKAP2L, DIMT1, PLP1, POLR3G, ZNF570, UTP20, ZC3H6, SPP1, RARS1, MACROH2A1, ANO2, N4BP1, KNL1, TMPRSS11D, SLC39A6, CCDC102A, MAGI1, RERGL, RUVBL1, NOVA1, CDK5R1, MCL1, TUBB4B, SLC27A4, PRC1, PARP9, ZFP2, NPM3, RAB25, MMD, DENND2B, TMEM170B, EFTUD2, H4C3, TBX18, CBR3, ZC3H12A, STEAP4, KIF23, TUBB6, CYB5R3, EPHX3, ADAM17, GPCPD1, GFOD1, WDR43, SLC25A36, SUSD2, PINX1, RDH10, ZNF234, CAMP, RAN, ANKDD1A, MMP16, KMT2A, CDCA7, NDUFB2, TYMP, H2AC8, FZD5, RNF150, ATP2A2, RGS22, CA13, BDKRB2, EBP, PNPLA7
